Paper: PMC9621007
Gene lists read by software from the paper's tables and supplementary files (Rummagene). Names were converted to human gene symbols, whatever the organism studied; row order is not kept.

Column: KHVI_18_2079346.nxml--Unnamed_0
Caption: of RBD-J binding to aluminum salt adjuvants, with and without the addition of CpG (**Table 1**)  RBD-J formulations prepared to assess the effect of antigen-adjuvant interactions on mouse immunogenicity and storage stability. Seven formulations (F1-F7) of RBD-J were prepared in various combinations with AH, AP, and CpG. The composition of each formulation and the percentage of RBD-J and CpG bound to AH or AP is displayed along with the concentration of antigen and adjuvants in each formulation and the dose subcutaneously injected in mice (Balb/c, 50 µl injection volume). Note that the target concentration of RBD-J in each formulation was the same (100 mcg/ml). *LOQ = 15%Formulation No.F1F2F3F4F5F6F7
Genes (5): F7, F2, F3, ATP5PF, F5
